Paper: PMC12149121
Gene lists read by software from the paper's tables and supplementary files (Rummagene). Names were converted to human gene symbols, whatever the organism studied; row order is not kept.

Column: Table2.xlsx-Table_S1-Natural_killer_cell-related_genes_n_244
Genes (244): NFATC4, SOS1, MERTK, PIK3CA, KIR3DL1, KAT7, VAMP7, PPP3R2, ITGAL, CLEC2A, DCAF15, IFNA10, IFNGR2, PRKCB, CLEC2D, HLA-A, NECTIN2, IFNG, IFNK, PGLYRP3, CD70, TYRO3, SERPINB4, CRTAM, ZBTB1, DNMT3B, CCL2, LCP2, TYROBP, KIR2DS1, SH2D1B, IFNA5, HAVCR2, NCR3, IFNA4, ITGB2, LYST, CHP2, CLNK, JAK3, SP110, PIK3CB, ZAP70, KIR2DL3, IFNGR1, NCR2, TNFSF10, IL15, KLRC2, IFNA1, KIR2DS3, KLRC1, PRDX1, FLT3LG, IL18RAP, NFATC2, KIR3DL2, CADM1, CD247, FYN, CORO1A, CXCL14, CEACAM1, CD48, SLAMF7, NRAS, PAK1, CCL7, HLA-C, IFNA16, PLCG2, HLA-E, SHC2, PTPRC, HCST, PTPN11, BAG6, LGALS9, CASP3, IFNA2, CRK, HLA-B, CSF2, RAET1E, LAT, AXL, PRKCG, BLOC1S3, PIBF1, CASP8, SYK, RAG2, RNF19B, CCL3, ICAM2, FCER1G, PPP3CB, PIK3R5, KIR2DL4, LAG3, SLAMF6, NLRC4, MAP2K1, PIK3CG, IFNA21, IFNA14, PGM3, ULBP2, RASGRP1, CCL5, PLCG1, IL21, KIR2DS4, RHBDD3, RABL3, ICAM1, SH2D1A, KLRC3, ZNF683, KLRF2, PRF1, ARRB2, KNSTRN, FCGR3A, CLEC12B, PIK3R2, AP1G1, TNFRSF10D, AP3B1, RAC3, IFNB1, GATA2, MAP2K2, SERPINB9, SP3, TOX, LAMP1, ULBP1, FGR, FAS, PTK2B, NFATC3, HLA-G, MICB, FCGR3B, MAPK3, IFNA13, RAET1G, PRKCA, PTPN22, SNX27, PPP3CC, STXBP2, RAC1, IFNA7, CD226, IFNA17, XIAP, PIK3R1, TNF, IL12B, CHP1, ULBP3, KLRD1, MAPK1, STAT5B, GRB2, VAV1, LILRB1, TNFRSF10C, FASLG, ARAF, PVR, XCL1, HRAS, TNFRSF10A, GZMB, KIR2DL2, KIR3DS1, IL18, ELF4, BRAF, VAV2, CD2, TNFRSF10B, KLRK1, UNC13D, KRAS, IL2, SHC1, CD96, PIK3CD, IL23R, NCR1, BID, HLA-F, PGLYRP2, RAC2, LCK, GAS6, TUBB, SOS2, IL2RG, CD160, VAV3, RAF1, PIK3R6, CEBPG, PPP3CA, IL21R, IFNAR1, TUSC2, IFNAR2, SHC4, CD244, IFNA6, IL18R1, KIR2DS5, PIK3R3, RAB27A, KIR2DL1, TUBB4B, NFAT5, LEP, PRDM1, IFNE, KLRC4-KLRK1, PPP3R1, TICAM1, IKBKG, PRKCD, IFNW1, NFATC1, IL12A, WIPF1, RAG1, IL23A, SHC3, CCL4, PTPN6, MICA, IFNA8, SH3BP2, KIR2DL5A

Column: Table2.xlsx-Table_S3-Differentially-expressed_NRGs_n_101
Genes (101): IL21R, IL2, IFNA8, IL23R, CORO1A, SOS2, IL2RG, PLCG2, UNC13D, VAV1, FAS, NECTIN2, IFNE, CHP2, RHBDD3, CRTAM, TYRO3, KLRC1, LCK, IL21, SNX27, ICAM2, ULBP2, PTPN6, CLEC2A, ICAM1, HLA-E, IFNA1, LGALS9, PIK3R3, TNFRSF10D, CASP3, CLNK, IFNGR1, ITGB2, DNMT3B, BLOC1S3, IL18, PIK3R2, RAC2, NFATC2, VAV2, IFNW1, RAG1, IFNA10, IL23A, SHC3, MERTK, PGLYRP2, HLA-A, IFNK, STXBP2, SH2D1B, KIR2DL4, PIK3R1, MICB, CCL5, LILRB1, FYN, CD2, HLA-B, IL12B, PRKCA, SERPINB4, KRAS, IFNB1, PIK3CA, KNSTRN, PRKCD, PAK1, CCL7, PPP3R2, AXL, PRDX1, HLA-G, CD48, CCL2, LAG3, RASGRP1, HLA-F, TUBB, NFAT5, GAS6, HLA-C, SP110, NFATC4, KIR2DL1, TUBB4B, GRB2, RAC3, NFATC3, ULBP1, HRAS, ITGAL, PIK3R6, LEP, VAV3, FCGR3A, PTPN11, SOS1, STAT5B
